Paper: PMC11894078
Gene lists read by software from the paper's tables and supplementary files (Rummagene). Names were converted to human gene symbols, whatever the organism studied; row order is not kept.

Column: 41431_2025_1785_MOESM1_ESM.pdf-0-AIP
Genes (28): APC, CDKN1C, CYLD, BMPR1A, DDB2, BARD1, CEBPA, BRCA1, CDK4, ALK, DICER1, CHEK2, CDKN2A, CDKN1B, BAP1, DIS3L2, BUB1B, CDH1, BRIP1, BRCA2, ATM, CEP57, ATR, AR, CDC73, CXCR4, BLM, AXIN2

Column: 41431_2025_1785_MOESM1_ESM.pdf-0-EGFR
Genes (28): GPC3, EZH2, FANCB, HRAS, FANCD2, LZTR1, ERCC5, FANCA, FANCE, FANCC, FANCM, EXT1, FAT1, ERCC2, EXT2, FH, FANCF, FLCN, ERCC4, FANCL, ERBB4, HNF1A, ERCC3, LMO1, EPCAM, FANCG, FANCI, GATA2

Column: 41431_2025_1785_MOESM1_ESM.pdf-0-KDR
Genes (28): PHOX2B, PRF1, PTEN, PMS2, PALB2, KIT, POLD1, RAD51C, NBN, NF2, PDGFRA, MEN1, PMS1, MET, MSH6, PTCH1, POLQ, POLE, MSH2, MUTYH, MLH1, MPL, MAX, RAD51D, PRKAR1A, PTPN13, NSD1, NF1

Column: 41431_2025_1785_MOESM1_ESM.pdf-0-RB1
Genes (28): TSHR, SUFU, TSC2, RHBDF2, SBDS, SMARCE1, RUNX1, SPOP, TMEM127, TERT, TP63, SMAD4, SDHC, TP53, STK11, RET, SDHAF2, TSC1, VHL, SLX4, SDHA, SDHD, TGFBR2, SDHB, SMARCB1, STAT3, SETBP1, RECQL4
